Paper: PMC12613709
Gene lists read by software from the paper's tables and supplementary files (Rummagene). Names were converted to human gene symbols, whatever the organism studied; row order is not kept.

Column: 12864_2025_Article_12078.nxml-Table_2-Gene_name; 12864_2025_Article_12078.nxml-Table_3-Genes
Genes (6): CNMD, CCN3, MYH3, NMU, MR1, USH1C
